Paper: PMC12268936
Source: Rummagene, which extracts columns of genes from supplementary tables. Genes are given as human symbols even where the study used another organism, and not in the table's order.

Column: mmc1.docx-0-Genes
Genes (9): ACAN, ANGPT1, COL1A1, COL2A1, GAPDH, NOS3, PECAM1, SOX9, VEGFA
